Gene lists read by software from the paper's tables and supplementary files (Rummagene). Names were converted to human gene symbols, whatever the organism studied; row order is not kept.

Genes (7): SLC38A3, SLC38A1, SLC38A4, SLC38A2, SLC38A6, SLC38A5, SLC38A7
Column: cjcr-32-5-547.nxml--Gene_name
Caption: **Supplementary Table S3**  List of potential interactors of SLC38A3*SCN3BSETB1NEDD4HMGN1CO6A2

Genes (6): SLC38A1, SLC38A2, SLC38A4, SLC38A7, SLC38A5, SLC38A6
Column: cjcr-32-5-547.nxml--Gene_ID
Caption: **Supplementary Table S3**  List of potential interactors of SLC38A3*SCN3BSETB1NEDD4HMGN1CO6A2

Paper: PMC7666777
